Paper: PMC6025208
Gene lists read by software from the paper's tables and supplementary files (Rummagene). Names were converted to human gene symbols, whatever the organism studied; row order is not kept.

Column: tables2.docx-0-Code
Caption: Click here for additional data file
Genes (32): BBS9 C12orf57 C2 C3 C4A C5 C6 C7 C9 FAU HTR1E NUCLEOLIN PLAC8 POLR3H RPS13 RPS15 RPS16 RPS17 RPS18 RPS19 RPS20 RPS21 RPS23 RPS24 RPS25 RPS26 RPS27 RPS28 RPS29 RPS5 SUPT20H TBL1XR1
